Paper: PMC8932722
Source: Rummagene, which extracts columns of genes from supplementary tables. Genes are given as human symbols even where the study used another organism, and not in the table's order.

Column: MCN-18-e13324-s001.docx-5-F1
Caption: Supporting information  Click here for additional data file
Genes (10): ATP5PF, F10, F11, F12, F2, F3, F5, F7, F9, MAMLD1
